Paper: PMC5470964
Gene lists read by software from the paper's tables and supplementary files (Rummagene). Names were converted to human gene symbols, whatever the organism studied; row order is not kept.

Column: oncotarget-08-34245.nxml--Variants_in_known_cancer_genes
Genes (8): CHD5 NTRK2 ARID1A POLE NDP ATM NRAS CHD7

Column: oncotarget-08-34245-s002.xls-Welch_t_test_RT_vs_SDNRT-SYMBOL
Caption: two parallel methods, i.e., i a Welch t-test comparing RT with all other SD-NRT (**Supplementary Table 2**)
Genes (1427): AIF1L ABL1 IFI44L ZNF785 MTCL1 PEAR1 FMOD PARP9 CD109 PARM1 SH3RF3 ANK2 TLR2 EPS8L2 KIAA0040 CDC45 AOAH FXYD5 YPEL3 TGFBI SQOR PTPRM TNFRSF1B SESTD1 CRISPLD1 G0S2 TLCD2 MAP1LC3C FCGR2B C6orf132 DPYSL2 SMTN MYO6 FZD6 MED12 POLR3B CYRIA ZFP64 CFL1 ZNF510 SAMSN1 ME3 MPI CHST15 CRIM1 RETREG1 PAWR FSTL3 MCC CENPV SACK1D SPON2 BMAL2 LGALS2 NUAK1 COL10A1 DEPDC1B CPQ ECM2 LYN EDNRA PRKCSH ABI3BP AKR1C3 CTHRC1 HOXB9 PIK3R3 CCDC28B GDPD5 PLAAT3 PHLDB2 ZYG11A LRRC28 SH3KBP1 RARRES2 SVIP TAGLN2 TMEM185A ARHGEF25 MNS1 PRSS23 ARHGAP11A TRIM22 CCND2 TIPIN CEP72 PRAG1 MIPEP POLQ KLHL29 NRIP1 ITGAV FAM117A KNSTRN CCL5 LRRCC1 CCDC150 TMEM88 GAS2L3 ARHGAP19 SH2D4A AVPI1 ISG20 TAMM41 CNOT1 ANAPC2 KLHDC3 XAF1 TIMELESS ARHGEF10L RPS6KA1 MDFIC FANCC PTPN3 B3GNT7 LTBP2 CEACAM1 ST8SIA4 ANXA11 MYLK CARD16 MYO10 NHSL3 ZMAT4 EPOP DENND2D PIMREG CSF2RB KIF2C MMACHC APLNR DPP7 TICRR CD3D CNTLN GPHN RAD54L PGM2L1 CHODL ZNF33B TM4SF18 ZNF614 CYB5R4 ENPEP ZNF577 ATG4A VDR GIMAP2 BIRC3 PODXL ADGRL2 LXN RCOR2 IFIT2 CENPU KCNK6 SSBP2 PDLIM5 GNAI1 NLRC5 ECSCR APOL6 LIF MCTP2 BOK FAM228B SYNGR2 TIGD1 ATP23 PKNOX2 SLCO2A1 PRDX2 IL7 LAMB1 PARS2 PPP5C GUCY1A1 PLEKHF1 C1orf115 THEMIS2 WASF1 ADGRF5 ADM5 PRKCH LTBP1 CXCL10 ZNF596 NRTN CRIP1 ADIRF FZD2 LAMC2 NETO2 CXCL2 PLA2G4C IFI35 ARSD COX7A1 UBE2E2 MAP3K5 ITGBL1 OXTR HRH1 FILIP1L RFTN1 CIZ1 DISP2 LPCAT2 HLA-DQA1 CELF2 AOC3 SLCO3A1 CST7 COPZ2 THTPA POLA2 MKI67 SUOX PLCE1 IRF8 ISYNA1 FNDC5 KRT19 RFXAP PRRT2 ZEB2 TRIM28 CD69 PIF1 TMEM140 PRAF2 CCR10 BGN RHOD SLC2A6 AHR SPOCK1 ABCC3 KIF18A FERMT1 MXRA8 SPR TRAF3IP3 SDC4 PLA2R1 NIBAN2 HAPLN1 CA2 ADAM28 SLC19A2 TRPV5 ROCK2 MARCHF1 NID2 SBK1 ANKLE1 NOG CBS KIF13B SMO GHR EMCN ARAP2 CCDC8 STK36 LTB RAB12 ITGA3 ITPKB SLC12A8 DSC2 OAF PPAT GALNT7 FAM241A MTA3 DNAJC12 SEMA3C HNRNPCL1 GPC1 ITGA6 GXYLT2 NUF2 TRIM47 SPAG1 MGST1 GZMA PRR5L ADAMDEC1 UTRN ANPEP IL10RA NLN P2RY14 CDH2 KIRREL2 ATP1B1 MCM2 ACP2 MT1X SPATS2L CDCA5 RRAD GTSE1 ZBED3 PLEKHA7 CRISPLD2 TMEM158 F3 TNNC1 DSG2 CENPE CDCA8 ERI3 TMEM177 GCH1 QPRT GGTA1 POLD1 FMNL2 TEDC2 PNMA2 MECOM CEP78 THSD4 KCTD11 ANKH RUBCNL LDB2 CEP152 RNASEL MISP ODF2 SKIDA1 DNA2 PLAU PFAS ZNF516 RRAGD PRR3 CPXM2 CYP27C1 CDH5 SKA3 TSTD1 DUSP5 YPEL2 TACSTD2 SPMIP4 PCBD1 CLIC2 EARS2 DDIAS NR3C1 CUL7 CDC40 PLEKHG1 DNAH14 LPXN ARL5B ORC1 TM4SF1 THBD KIF4A ADGRA3 UBA1 FHL1 AKNA PCLAF IRF1 GBP3 TAPBPL FGFR2 TLR1 TNFRSF14 ICAM1 MAT2A GZMK APOBEC3G TPD52L1 KICS2 PHGDH SFRP4 SLC16A4 FBXL20 GPR162 CCNT1 ZC3H12D SYTL1 TMC8 LAPTM4B L3HYPDH FIGNL1 PRIM1 TNS2 HOXC13 ATF2 DBN1 FLI1 AGO3 EGFL7 BCL6 CD274 ICAM2 GPR87 RPGRIP1L ECM1 SH3BP4 NBEA GPR137C GPR65 ITGB5 POLE2 SNX7 MGAT4A SHC2 TRIM7 NFIL3 CYYR1 FERMT3 TRIM21 NOL3 NUAK2 PSMB9 MDK PCDH18 HLA-DQB1 GALNT10 HSF2 GADD45A NQO1 MXRA7 C16orf54 PLSCR4 FZD10 TACC3 E2F5 SGIP1 USP53 GDAP1 AHNAK2 DUS3L CCR5 EXOSC6 CCDC191 NNMT KIF22 DYNC2H1 PDP1 RPS27A DEPDC1 ZIC2 MR1 PSD3 SLC31A2 CDK16 DLC1 PIP5K1A PPP1R13L UNC5B ANKRD11 ENDOD1 PLK1 TMEM237 RAP1GAP2 SMARCA2 SFN KIF7 APOD LAMP3 ENTPD1 CD47 ERAP2 LDAF1 ZNF436 CDC7 FANCD2 SMCO4 TNS3 TBC1D32 MYO1F BMP6 PLCG2 ELL2 ADGRL1 LPAR1 LURAP1L HSD11B1 SLA OSR2 GPR137B NAV1 RCAN2 ZNF649 AQP3 SLC17A7 SULT4A1 MANEAL ANGPTL4 RHBDF2 TNFSF4 EPS15L1 ITPR3 SPDL1 CYLD MVP S100A16 ARHGAP25 IL2RB NOD1 THBS2 MEGF6 BEX1 SERPINE2 SF3B4 EYA4 DOCK10 PMEPA1 IL32 RIN2 TEAD2 UQCC6 ZNF600 NINJ2 CELSR3 PDXP PDGFB ADISSP KLF13 PDLIM1 SIRAL2 NMRK1 CKAP2L DRAP1 PTMS KCNK1 MARCHF9 MMRN2 CNKSR3 MGLL MAP2K6 MCTP1 GAS6 CDT1 CCN1 ZNF185 LAT2 LNP1 HJURP SHTN1 IL4R CDS1 MT1M S100A6 EPSTI1 HERC6 HOXC9 MEIS3 CCDC9B TBC1D8B IFFO2 APBB2 ST6GALNAC2 TPGS1 CCN5 ETS1 PCGF1 SP100 MEX3B ATP10A PLXDC2 BAIAP2L1 GNB4 EXO1 FCHO1 RASGRP1 SCARB1 ANKRD22 LDLRAD4 ARHGEF6 CDC6 MT2A HIVEP2 AGBL5 MRPL38 RNF19B KCNJ8 TRO TTC5 VEGFC RSPH9 CD55 S100P HOMER3 VWA5A KIFC1 ETV5 NDRG1 GAB2 PAPLN WDHD1 TRIM59 AURKB COL11A1 AMT UBE2T ERCC6L LRRC8E KIF21A CBX7 MYO5C OIP5 ANO1 MT4 CXCL3 DZIP3 IFI16 PLEKHH2 SPIN3 MYBL2 NUDT11 MYO1E RFC3 TMEM221 ITGB8 MARCHF4 LIMCH1 KCNN4 LYST PSMB8 DNASE1L1 SGMS2 UNC13A PDGFRB KANK1 OLFML1 DCLRE1B RTN4IP1 TNFRSF10A PARP14 CLDN7 CLEC3B GXYLT1 STAT5A EVA1C ZDHHC13 E2F8 ANOS1 CLEC7A SLC17A5 ELOVL6 CD70 ZNF678 EML4 HEG1 GBP5 NEDD4 SPC25 TLR5 CD9 RARB FGL2 MTURN C21orf91 COBLL1 CXCL12 RABGAP1L FSD1 ERMAP ZNF667 FEZ1 TOB2 LY96 CAPN3 PLEK2 DCUN1D3 ZSWIM6 FRMD6 MGST2 SLC44A1 ACSL5 SALL4 MCM7 FHL2 AQP1 ARG2 CEBPA SULF2 TBC1D10C CDCA7 SLC15A3 ZCCHC3 RBPMS2 MX2 NT5E TRIM14 GSAP TMEM131L KCNQ5 SLC35E2B PARPBP FAP FNDC1 TREX1 FOXM1 TMEM176A GAB3 TSKU LRRC32 SPATA18 SMARCD3 NUDT1 TPX2 METRNL TMEM39B FKBP8 KHDRBS3 ERFE CHEK1 NEFH BCL7A ARHGEF37 DSCC1 COL18A1 DHX57 EHMT2 PCDHB15 TRIM23 RAC3 MICALL2 SLC46A3 ZNF253 SCML1 FAM161A CLGN SLC35F4 PTGDS ITGAM DEPDC7 DORIP1 TMEM200A PDLIM3 ALPK1 ECHDC3 CD48 AQR HSD3B7 SOCS2 ETS2 KRAS CCDC77 CCNE1 ME1 PTGES P3H2 NME5 USP13 SYTL2 CRACD ZNF586 SAMD9 PTPRE TP53 RND3 ANXA1 F11R ADCY4 KIF15 CXCL16 AOPEP DCAF17 NIBAN1 ITPRID2 GUCY1B1 EPS8L1 CPAMD8 USF1 POC1A ZBTB9 IRAK1BP1 FAM167B HLX COL21A1 CD248 RASSF4 CEP41 NAPRT SV2A TMEM106A TAF5 CD44 PI15 CFI MTARC2 CRYAB COXFA4L3 FGF9 ZNF93 CTSZ SFXN2 KLF5 LMO2 C5orf34 OAS1 RPS6KA2 BACE2 HCLS1 RIGI ANKRD16 KIAA1549 TGIF2 MBD5 CPT1C CLCF1 EHHADH BLM FHOD3 CPVL PTPRH NIPSNAP1 ANKRD44 BUB1 HBEGF GTF3C4 FIRRM LTBR IL7R GPT2 SERPINB1 CAMK2N1 GINS4 ACSS1 CAV2 ERCC8 PLEK C3orf80 NRG1 MECR DEPP1 HAUS6 BHLHE40 CDCA2 DNM1 CCL18 CD52 MEIOB ICAM3 FGD1 ZNF418 ENPP2 CBX6 HHIP FBLN2 AUNIP IGSF6 MTM1 CDCA3 PTGES2 MEDAG FAM216A ALS2CL DNMT3B CMPK2 GIMAP6 ESPL1 MID1 GIMAP4 PRRT1 UPP1 SCML2 RASSF2 POLE PEG3 MEN1 PPP2R1A SLC6A16 HSPB2 BEND3 OGN SFRP2 DCUN1D1 ZNF850 MB21D2 FGF1 ASF1B MAST4 CHAC2 PDZD2 ALDH3B1 ITPR2 USP21 AMN1 FAM169A ZNF280C VAV1 SYNE3 HOMER1 H2AC8 EPDR1 WIF1 BCAR3 MND1 TRIM38 SPRY2 STK17B CFH GJB3 SULF1 ROBO3 PNMA8A DDAH1 TOR4A DOCK8 ARMCX5-GPRASP2 CYP1B1 TBX2 CCNA2 UACA AAAS CPPED1 GYG2 HSD17B14 RAB31 ZNF280B FAM89A PLK3 NAT1 TPBG MYB SIGIRR STING1 CARD6 ASPH MCM10 MLF2 GABBR1 P2RY2 TNNT1 PRTG SLC25A33 DENND3 ECE1 DOCK4 PIM2 CAD NCAPH MYBL1 GINS3 OCIAD2 LBH ZNF670 TNC CHST11 FBLN5 MICAL1 CHAF1A SPHK1 IL15 EOGT CD58 MICB GCA NAPA MPHOSPH9 SPATC1L ZDHHC14 MOCOS SLC43A3 IFIH1 CHD7 HOXB5 RNF150 FGF7 CENPM OLFML2B HSD17B1 SALL2 HAPLN3 PANK1 IRF7 S100A2 NOX4 MAPK7 TBC1D2 JAML NEIL3 ADGRG6 SP140L NEK2 TMSB15A TET1 FOXP1 ZNF135 LRRK2 MMP11 FZD3 NLRP1 MNDA DCTN1 FRMD4B CAV1 SLAMF8 EGR3 BANF1 UBD ZNF709 PRR15 RFC5 GDF11 ANGPTL2 LYSMD1 IFI44 CDH13 GPR160 KLHDC10 CAPG PDLIM7 PKDCC COMP CD300LF VCAM1 SMYD5 CPE MAP3K7CL CARD10 CYB5D1 IRAG2 ZNF300 USP34 EDN1 TRIM45 TNFAIP3 PARP8 PTGS1 EFNB2 NT5DC2 PTPRC NLRC3 RTP4 CASP4 SASH1 THBS1 JCHAIN TAPBP PBK GSDME PPP2R3B CABYR TNFAIP6 CYP4V2 PRRT3 PRKAG2 PLEKHA5 PAM DTL RANGAP1 CCL2 PMF1 PDGFA SERPINA1 EXOSC2 ATXN1 TUBA4A RAVER1 CDIN1 BLNK SKA1 CXCL13 HLA-DMA ANTXR2 MYLIP APCDD1 CPNE8 TFEC ZHX2 PRELP PIK3IP1 IL18 DARS2 TROAP PTPN9 FAM135A CACNA1A RAD52 HSBP1L1 MUC1 DET1 NKAIN4 LRP1 SVIL PTPRK PLXDC1 ARHGEF9 MEX3A PDK1 PPFIBP2 AUTS2 MUC16 RBMS1 STK17A SEMA5A NMNAT2 NAP1L5 PMAIP1 OSBPL3 SERPINA3 SLC48A1 TMEM204 UBL7 RCSD1 TMCO6 LCK SNORC DNM3 IPO4 CENPA CD8A SATB2 LAG3 BNC2 ADHFE1 CHSY3 LYZ NCEH1 ENO2 ALDH6A1 SOSTDC1 PDSS1 CDK1 ZBTB20 BRCA2 HECA ZDHHC15 TUSC3 SESN2 DIAPH3 TOP6BL EPAS1 FGFBP3 IFIT3 CADPS2 INPP5K ALOX5AP LRRK1 PLK4 GZMB PABPC4L MEF2C HEBP2 TES SLC29A1 CPS1 CTSS RCC1 IRS2 KIF14 ARRDC1 TUBGCP4 PSTK DKK3 NCF2 ASAP2 CDK8 PLSCR1 EPHX1 RCAN1 MME RASGEF1A CD2 ACOT4 NABP1 SERPINE1 MFAP5 PHLDA3 CGREF1 SRPX2 EREG SIGLEC1 PERP PENK EFNA4 DHODH TYMP TSPAN1 SFXN3 CXCL9 RAPGEF5 NT5DC1 KLHDC9 CLDN1 PRELID2 NPR1 HTRA1 NLE1 RNASE4 PBX1 MCRS1 EVI2B CAMK1 CTSO SELL CDCA7L ZNF835 ACSL1 SATB1 VANGL2 SORBS2 LRRC8C EPHA2 CXCL14 PSMB10 GPAM C3 CCNB1 TNFSF10 TLE2 INHBA SLPI SRSF12 VAC14 LCP2 PRAME CFD INPP5D STK33 ABRACL ZNF618 CHI3L1 OLFML2A DUSP23 NASP DOCK2 KCNS3 TTK UQCC1 PALM3 PSRC1 MEST GNG12 MLLT11 SAMD1 DAPP1 VAMP5 GLB1L2 H4C5 JPH4 HELLS MIS18A GSDMD EHD4 GPRASP3 TRIP13 ITGA2 TRIM56 CENPK PCDHA9 EVI2A DBP PCGF5 NEMP1 FAR2 CALHM2 PLCXD1 GAS1 TWIST1 SYNE1 SYNC ZFP28 ZNF780A MFAP4 LY75 CSGALNACT1 DYNLT3 ENPP4 ELOVL4 IL17RD RARRES1 SLCO4A1 HOXC5 SSX2IP OSTF1 SGK1 GTF2I CITED1 LRRC17 CCDC138 SKP2 CXCL1 BSG UBA7 CLHC1 MARCKS PLPP1 LHFPL6 LRCH2 PARP12 GPR183 CCN2 H3C4 MCAM CDC25C PEG10 SPON1 CIP2A EFEMP1 ZGRF1 TNFRSF21 CTPS2 PLA2G4A COL13A1 STAMBPL1 RELB CPAP SETMAR CENPF BOC TNFSF13B HEPH PNP APOL3 PPP3CA ARHGAP29 F8 MACF1 TMEM97 LPL CAND2 TMEM47 MAFF BORA CFB APLP1 CSTA PNPLA3 LAMA2 KIAA1671 PLK2 ZC4H2 NEDD9 GJC1 TRIM32 TNS1 CDC50B HMCN1 SAMD9L NTM MLKL CTSK TBX15 MAPK13 KCNG3 DDR2 DRAM1 AEBP1 TECPR1 FIBIN ZNF469 TFAP2A FAM107B KCNMA1 NTN4 COL15A1 SLC35G2 RPL39L TRAPPC1 THNSL1 GINS2 PDZRN3 RSAD2 CA14 TMEM154 WDCP TENM4 RASGRP3 HSPB8 MX1 GBP2 BRIP1 PAG1 G6PC3 LRP4 WNK3 ZRANB3 CENPH USP43 ANO3 EPHX2 ITGA4 NDN CYTIP MYO1D B9D1 COPG2 ITGA10 GEM MAD2L1 CENPN PROCR PRIM2 PDZK1IP1 TPRG1L CASP1 DUSP10 ASPN HOXC10 GIMAP7 C19orf33 PHLDA2 CCN4 APOL1 CA11 FAM13A HOXC11 NCAPD2 S100A4 GJB2 BIRC5 MT1F NHEJ1 ZC2HC1A MYOC PLOD2 HTATIP2 ACTR3B DLK1 CDC42EP3 VASN

Column: oncotarget-08-34245-s002.xls-Common_genes_NMF_WelchtTest-ABCC3
Caption: two parallel methods, i.e., i a Welch t-test comparing RT with all other SD-NRT (**Supplementary Table 2**)
Genes (146): NEFH TRO GBP3 WIF1 CCDC9B PERP SDC4 SEMA3C IL7R LRP4 UBD SLCO2A1 C19orf33 PLSCR4 HHIP SFRP2 CFB NT5E SPOCK1 TMSB15A TPBG PLA2G4C ALS2CL PHGDH FERMT1 UPP1 DNMT3B RARRES1 LY75 BIRC3 PDZK1IP1 CHST11 GAB3 PDGFA SULF1 ZRANB3 SATB2 NOX4 CPXM2 ITGA10 CSF2RB WNK3 FZD10 TOR4A RNF150 FGFR2 CXCL14 EFEMP1 TACSTD2 FGF7 TET1 EDN1 EYA4 BEX1 ITGA2 COMP KLF5 TSPAN1 SYNE3 MGLL FHOD3 PENK AHNAK2 PMAIP1 PTPRK SALL2 MEIS3 S100P PLXDC2 CD55 RSAD2 MT1M C3 CEACAM1 FGFBP3 NMNAT2 ADAMDEC1 PEG3 SYNC CXCL2 CLDN7 MAP2K6 ADIRF THBD CCL18 FAP CFI FZD6 ELL2 LAMP3 AQP1 DSG2 CLDN1 PRAME CDH13 H3C4 MYO1D SLC46A3 CA14 CA11 SAMD1 KCNN4 CHODL LIMCH1 EPDR1 TSTD1 DLK1 SFRP4 MUC16 MND1 CXCL13 ABI3BP JPH4 KIF15 COL10A1 PLK1 FGD1 COXFA4L3 DEPDC1 SERPINA3 FXYD5 TMEM200A TM4SF18 NUDT11 CRYAB CAV2 SRPX2 CDH2 MFAP5 ZHX2 TRIM45 ARAP2 EREG LAMC2 CADPS2 PNMA8A FGF9 TRIM38 DDIAS TICRR BRIP1 SOSTDC1 EXO1 ITGBL1 ITGA3 GPR87

Column: oncotarget-08-34245-s003.xls-NMF_signature-SLPI
Caption: short list of 161 genes, 50 overexpressed in RT and 111 overexpressed in SD-NRT (**Supplementary Table 3**)
Genes (150): MT1M FZD6 IL7R C19orf33 C3 TET1 UBD PLA2G4C CCDC9B EFEMP1 JPH4 CAV2 PEG3 LIN28B SFRP4 CFB TSTD1 DNMT3B CXCL13 MUC16 ABI3BP DLK1 SAMD1 SATB2 PNMA8A CA11 FGF9 CDH2 SEMA3C AQP1 SYNC TM4SF18 CFI ZHX2 TMEM200A CHST11 SLCO2A1 KIF15 MFAP5 CA14 ADIRF SFRP2 CPXM2 PRAME BEX1 ITGBL1 WNK3 TOR4A FHOD3 BRIP1 RNF150 TRIM45 SPOCK1 PENK TRIM38 FZD10 PDZK1IP1 H3C4 RARRES1 LIMCH1 SRPX2 PTPRK SYNE3 THBD NMNAT2 ITGA3 LY75 PMAIP1 PLSCR4 EYA4 RSAD2 BIRC3 NUDT11 CADPS2 CLDN1 ABCC3 GPR87 FAP MGLL MND1 DDIAS EBF3 CXCL2 PLXDC2 SALL2 FGFBP3 NEFH TRO NT5E UPP1 CD55 MAMDC2 SULF1 FGD1 DSG2 ITGA2 ELL2 KCNN4 HHIP ITGA10 EPDR1 CSF2RB LRP4 ZRANB3 SERPINA3 GAB3 NOX4 TPBG ARAP2 EDN1 ALS2CL CLDN7 SOSTDC1 SLC46A3 MEIS3 WIF1 LAMC2 TMSB15A COXFA4L3 CXCL14 SDC4 PHGDH COL10A1 LAMP3 DEPDC1 GBP3 CHODL ADAMDEC1 FXYD5 FGF7 FERMT1 COMP PERP MAP2K6 PDGFA PLK1 EREG FGFR2 CCL18 EXO1 TICRR KLF5 AHNAK2 TSPAN1 CDH13 CRYAB TACSTD2 MYO1D CEACAM1 S100P
